Source: Rummagene, which extracts columns of genes from supplementary tables. Genes are given as human symbols even where the study used another organism, and not in the table's order.

Genes (8): GAPDH MSTN NPPA PDE5A PRKG1 SMAD2 SMAD3 TGFBR1
Column: Table1.xls-Sheet1-Table_S1_Primers_used_for_real-time_PCR_and_ChIP-qPCR
Caption: Click here for additional data file

Paper: PMC8831326
